Paper: PMC5835708
Gene lists read by software from the paper's tables and supplementary files (Rummagene). Names were converted to human gene symbols, whatever the organism studied; row order is not kept.

Column: ijmsv15p0376.nxml--Gene_Symbol
Caption: Table **1**  Significantly deregulated genes associated with cell motility (GO:0048870) based on CCRT response in rectal cancerSERPINB5VNN1TSPAN1AMFRCHST4PYYSCG2ANXA1SEMA3E
Genes (9): AMFR, ANXA1, CHST4, PYY, SCG2, SEMA3E, SERPINB5, TSPAN1, VNN1
